Paper: PMC1998877
Gene lists read by software from the paper's tables and supplementary files (Rummagene). Names were converted to human gene symbols, whatever the organism studied; row order is not kept.

Column: 335_2007_Article_9041.nxml--Gene_name; 335_2007_Article_9041.nxml--Gene_Name
Caption: have been useful in further elucidating the role of AQP/GLPs in whole-animal physiology. Table **3**  Phenotypes of MIP-deficient mouse strainsAQP0AQP1Decreased osmotic water permeability across endotheliumAQP2AQP3Reduced skin hydration and elasticityDelayed wound healingAQP4Reduced injury-induced brain edemaHearing defectsAQP5Airway hyperresponsiveness to cholinergic stimulationImpaired stimulated sweat secretionDecreased osmotic water permeability across alveolar epitheliumImpaired secretion in airway submucosal glandsAQP6AQP7Increased body weight and age-dependent insulin resistanceAQP8AQP9AQP10AQP11AQP12
Genes (13): AQP8, AQP3, AQP1, AQP6, AQP5, AQP11, AQP7, AQP4, MIP, AQP9, AQP12A, AQP10, AQP2
